Paper: PMC10486275
Source: Rummagene, which extracts columns of genes from supplementary tables. Genes are given as human symbols even where the study used another organism, and not in the table's order.

Column: v1.xml-Table_1-Endpoint
Genes (6): BDNF, CIT, DCX, FNDC5, GPLD1, UCP1
